Paper: PMC8289841
Gene lists read by software from the paper's tables and supplementary files (Rummagene). Names were converted to human gene symbols, whatever the organism studied; row order is not kept.

Column: 41598_2021_Article_94238.nxml--Grid_size
Caption: applied to calculate the average Nusselt number and Bejan number concerning the case of \documentclass[**1**]  Grid testing for \documentclass[12pt]{minimal} \usepackage{amsmath} \usepackage{wasysym} \usepackage{amsfonts} \usepackage{amssymb} \usepackage{amsbsy} \usepackage{mathrsfs} \usepackage{upgreek} \setlength{\oddsidemargin}{-69pt} \begin{document}$${\overline{Nu}}_{nf}$$\end{document}Nu¯nf and Be at different grid sizes for \documentclass[12pt]{minimal} \usepackage{amsmath} \usepackage{wasysym} \usepackage{amsfonts} \usepackage{amssymb} \usepackage{amsbsy} \usepackage{mathrsfs} \usepackage{upgreek} \setlength{\oddsidemargin}{-69pt} \begin{document}$$Ri=1$$\end{document}Ri=1, \documentclass[12pt]{minimal} \usepackage{amsmath} \usepackage{wasysym} \usepackage{amsfonts} \usepackage{amssymb} \usepackage{amsbsy} \usepackage{mathrsfs} \usepackage{upgreek} \setlength{\oddsidemargin}{-69pt} \begin{document}$$Re=100$$\end{document}Re=100, \documentclass[12pt]{minimal} \usepackage{amsmath} \usepackage{wasysym} \usepackage{amsfonts} \usepackage{amssymb} \usepackage{amsbsy} \usepackage{mathrsfs} \usepackage{upgreek} \setlength{\oddsidemargin}{-69pt} \begin{document}$$\phi =0.02$$\end{document}ϕ=0.02, \documentclass[12pt]{minimal} \usepackage{amsmath} \usepackage{wasysym} \usepackage{amsfonts} \usepackage{amssymb} \usepackage{amsbsy} \usepackage{mathrsfs} \usepackage{upgreek} \setlength{\oddsidemargin}{-69pt} \begin{document}$$R=0.15$$\end{document}R=0.15 and D1G1G2G3G4G5G6
Genes (5): BAG6 C6orf47 CLIC1 GPANK1 PRB3
